Source: Rummagene, which extracts columns of genes from supplementary tables. Genes are given as human symbols even where the study used another organism, and not in the table's order.

Genes (11): ITGA5 ITGB1 BRD4 MYC CFL1 LIMK1 CNN1 SMN1 VIM ACTN1 SRC
Column: media-2.xlsx-Antibodies-Target

Genes (11): TAGLN ITGA5 RPS18 CFL1 SMN1 LIMK1 GAPDH CNN1 ACTN1 ITGB1 SRC
Column: media-2.xlsx-Primers-Target

Paper: PMC10680757
